Source: Rummagene, which extracts columns of genes from supplementary tables. Genes are given as human symbols even where the study used another organism, and not in the table's order.

Genes (1675): CCDC57 AGAP1 PCDHGA5 SYNE2 GGT1 PDE4DIP SETD1B CLSTN2 CCNDBP1 AGO4 SMPD4 NUP155 PCDHGC3 ARHGAP33 IVL LYST MXRA8 PTPN11 GYS1 ACAA2 TENM1 AKAP7 C4orf17 KCNMA1 SLC12A3 CAVIN1 MAP7D2 CUL4B FAM81A ODAD2 FAM111A MZT2B IL12RB1 YBX1 NTRK3 CDK6 DOCK8 INPP5B PAPPA2 SLC39A6 AGTR2 CDK11B SLC44A1 FICD SIRT7 NR0B2 CACNB4 CPT1C ZEB2 PNPLA5 AHDC1 LTBP2 TNRC6C TJP2 KMT2C DRICH1 ZNF398 ATAD5 ANKRD30B OR10A3 FADS2 SHF CDHR3 ASB7 BCAN PLPP7 BPTF PCDHGB4 MUC5B UGGT2 DSG3 ZDHHC11 CDH7 OR5C1 NPRL3 PARD3B OCRL CDHR2 OTOG IQUB COQ8B AEBP2 ARHGAP30 AGO3 ATXN3L IL18RAP THBS4 ETNK1 PALLD S1PR5 TRAPPC10 TRAPPC13 SAV1 ELF4 MYO7A GPC4 KIF13A RTL5 GGPS1 CTSV MAN1C1 POLB SLC4A3 RNF17 LVRN BARD1 STK17A MTCL2 ZNF419 PHTF1 PRELP KRTAP10-3 H2BC21 TRIM63 KATNIP MAEA CAPN3 PYGM NEK2 ADAMTS7 PRIMPOL LRRIQ1 ZC3H7B DENND4B RRP1 STK33 SLC5A3 OTUD7B RBL2 NF1 DENND2B ATL2 TLL1 PRRT3 HECTD4 STAG2 PRC1 BIRC6 HOOK3 MAGI1 AP3M1 TDRD3 ALPK3 NSD1 OR2T10 FCGRT NBPF14 DCAF12L2 POLR3B KRT73 UROC1 RASGRP4 COL6A5 TRPM7 PPM1A CASR RANBP17 CHD7 ENTPD4 KCNA7 MUC16 KCTD11 TCHH CYBRD1 TMEM101 FBXW7 KAT5 TSC22D4 ATP6V1D COPA ACAN RAVER2 GAPVD1 ADAMTS14 SCAF11 ZNF85 NETO1 FBXW8 IK CAPNS2 PPP6R3 TLR6 CHD4 ARHGAP6 DEFB112 SBF1 GKN2 MZF1 SEMA6A NPR2 KLHL13 ZFP28 CCDC74A GTF3C1 STK17B CTTN TSC1 VPS50 CD248 CCDC142 DOCK6 COL1A1 TTC17 NLE1 GPR146 ZC3H14 COXFA4L3 PAN2 CARD11 ADAMTS15 ADH5 LRRC59 NFIC ADAMTS4 SDHA PIKFYVE LETM2 MCIDAS ZNF770 ATP6V1A ARHGAP35 CYB5R5 TUBA8 PCNX2 ZNF491 INHBC OSBPL7 ZNF418 CNTN6 SUSD2 ERBB4 CEMP1 PELI1 SLC45A2 ASB2 PTH2 SLC27A5 USP33 PRKACG DNAH1 FAM78B MED13L CDC27 MYO15A GANC ZNF721 GPR32 PA2G4 TGM4 PAX1 CCDC178 CNTRL HSP90AB1 HS6ST2 PSTPIP1 RO60 MUC6 IL23R ST18 FABP5 CACNA1B POTEC BRINP3 LEMD3 TTN IGSF1 KCND3 ITPRID2 DOCK11 TRRAP CCDC136 COL2A1 UBA7 IMMT CANT1 DNAH6 PFKP RUNDC3B RP1L1 AFF4 POLA1 ADSS1 PKDREJ LMAN2 NEK4 OR8S1 PER1 SH3GL2 ATP7B DIS3L OR1C1 NFE2L2 F11 PLD1 CPLANE2 AASS RB1CC1 UBQLN2 ANK3 MAGEB16 RPL4 EPB41L3 ZC2HC1C TAP1 TRIO PCF11 ABCB1 OR4N4 DMD DUXA ETV4 PRKAA1 SPTLC1 WIPF2 NWD1 NCAPH SERF2 PTH1R GYG2 RPS3A MMP16 PLEKHH3 RAB23 TPTE PLAA TCERG1L NCKIPSD UBR1 TRPM2 PCDHA12 ELMOD1 PGAP1 LRP1B COL4A1 ZC3H3 MAGED2 BRAP TRPV1 ZNF780B SLCO5A1 UNC13A PWWP3B ZNF165 TPD52L1 PLAAT5 GMIP POLG NPC1L1 MELTF KLHL3 RNF213 LAMA2 GBP3 FLG FOCAD FREM3 EVI5 SLC5A9 ZNF687 RYR2 OGA SLC46A3 MIX23 LRP6 ZFP90 ZNF506 DCAF12 XPO5 UBP1 SMG1 FCRL5 GRB10 ROCK1 SLC30A8 JPH3 VPS13D SLIT2 RRBP1 SLC17A2 OBSCN PLEC MRTFA RTL10 SCPEP1 ASPSCR1 TSPEAR STN1 TTI1 DYNLT2B ZBTB34 CDK15 NAT2 ZNF84 GTSE1 RBM15 PRAG1 PLPP6 NEDD4 COG1 SLC27A1 CALD1 APPBP2 GALNT13 ZNF37A PTPN13 BBS7 TPK1 MED12L HPCAL4 ZFP82 SDC3 PPP1R12C IRAK1BP1 SULF1 EPHA2 CNTN3 FKBP1C PCSK6 TBC1D9B ACTR3C EMILIN1 GBGT1 CLIP2 RAPH1 CHD6 THRB CA7 GSE1 NUCB1 ACOT9 PKHD1 PITPNM1 RAB31 NCAM2 ITGA10 BACE1 ARRDC2 SIDT1 TRHDE OLFM4 GC ASB11 NOL7 PITRM1 ZNF429 SCNN1A RS1 ZNF469 KRTAP19-5 TRIM48 SHPK VWA7 EDEM1 RHOQ SKA3 CDHR1 BICD2 SLC2A4RG TNRC6A ECI1 ARRDC5 PCLO ASPDH GLB1 PMEL ZFX TAS2R19 SPHK2 PKD1L1 YARS2 CUL3 CNTN4 LPL ELK1 ERO1B ZNF567 H4C7 LY75-CD302 HMCN2 POU2F2 UROS LPIN2 RASAL1 MAP2K6 ZSCAN1 PPP4R4 CDCA2 CFAP47 ADGRV1 MT-CYB PRR4 ZMYND15 ENKD1 TNFRSF8 SULT1A1 HYDIN CHURC1-FNTB AFTPH TGM3 CCBE1 CEP170B CHD3 ZNF200 UNC79 REV3L RNF224 CLEC18B CLIC4 HRG MAPK1 GDE1 ZSWIM8 ATXN1 MIOS MYH7B KIF2A SLC39A9 CFAP54 DYNC2I1 SCN8A DPF1 ZNF670 CDH15 ERCC6 RGPD4 BICDL2 MEPE FRMD7 CASS4 TRIP6 ALK ZNF449 CLASP2 CLCN4 PDE3A NIBAN1 CLN5 FRMPD3 H2AC7 EPB41L4A NMBR KMT2E SLC18A2 RNF14 KCNQ5 IRS1 COL4A2 GFER NKPD1 STAB1 PNMT PCDHA10 SMARCAD1 RBPJL SLC26A2 CSMD1 FAM107A SH3BP5L ADGRB3 ZNF227 TMTC2 OR6K2 ITGA3 RTN4 EXTL3 NASP POMT1 ARHGAP20 ANK2 OR1K1 HSD17B6 EIF4A1 IFT70A CLUH AVPR1B ALKAL2 DENND5A ECSIT TRPA1 RALGDS GOLGA2 PARP12 ARX PCDHGB2 ICAM4 POLL PIK3CA KANK4 RNASEH2C KCTD2 DHX15 CHIA DPY19L2 SMC1A RANBP2 VAC14 POTEH PSEN2 PNRC1 ANO8 TMEM196 GPATCH11 CDK12 CGNL1 NR1H2 LARS1 CNTNAP2 RTBDN ATPSCKMT PLS1 UGT1A8 QTMAN TTC5 PHF2 MAFA MYO5B SNED1 PPP1R15A ELP3 SON INSL6 APOBEC3F ARFGEF3 COLEC12 FLII MTRR ETS1 CCHCR1 CYSLTR1 AGGF1 CORO2A DUSP26 PCTP SESTD1 GOLGA5 PRG3 CRNKL1 UQCRC1 PRICKLE3 CAPRIN2 ADAMTS3 LMBRD2 VPS39 KIF21A DNM1L RNF103 ADGRE2 PCIF1 GALNT18 NPHS1 DDX60L NOS2 FURIN RPS20 SUCNR1 ZNF584 PCDHGA4 MBTPS2 SIPA1L1 NGEF PCDHGA10 AFAP1 KIF27 ISL2 DDHD1 SARDH CLCN2 ELOVL5 MED13 CD300LB VN1R1 GPR148 MBTPS1 UTRN SATB2 MUC19 RSAD2 IFNA7 CDON ZNF253 MICU2 HIPK2 R3HDM2 CHSY3 CAMLG KIF26B IQSEC3 RFC2 SPTAN1 SNAP23 ADAMTS10 OR2T4 C1orf210 IFT54 BRD9 ZNF493 CMYA5 WDR26 CHI3L1 SRGAP2 EYA2 ZNF292 CFI STRN GIGYF1 USP14 BRPF3 ZNF737 PRUNE2 CEP162 PROSER1 MCOLN2 POLE4 NLRC3 NUFIP1 E2F8 ADGRF5 IGSF6 DHPS IFNA10 SLC24A1 NPTX2 RAB11FIP3 TEX55 PPEF2 CD22 ZNF814 INHBE PDZRN4 SLC19A3 KATNAL1 MYOZ1 MAP3K4 ARHGAP22 PTPN5 FOXP2 ZNF808 MYH6 DOT1L TEX15 ABCB8 TRIP10 PIK3C3 HEXA CELF2 CAPN9 SEPTIN4 SCN7A DCAF17 ATG2A CNTN1 PIAS1 NTRK1 TRPV3 FNTB CDH13 EFR3B AMT MSH5 AMACR SPEF2 USP42 RPS6KA6 RC3H2 CLEC16A AGBL4 UNC93B1 DSE TMEM232 TSC2 UMODL1 FER PGRMC1 PGBD3 ARHGAP44 SPATA31D1 NSD3 SYVN1 RECQL4 UGDH DCC NKRF SLC41A3 IPO11 NFASC RFPL2 TBC1D8B PIM3 PPHLN1 MAGEE2 PADI1 NOL9 MME ABCA2 PGBD1 TAF7L LCTL RAB3IP CAPRIN1 ANTKMT IFRD2 CHD2 FRMPD4 SLIT1 CASP8 NEK9 GOLGA6L2 SLC39A1 MT-ND2 OR4C6 B3GALNT1 NAF1 AHNAK2 AHRR WDFY3 CCNL2 KCNK1 IGFBP4 MPL TFPI2 GAST CACNG8 DHX35 SLC36A3 E4F1 GATB ZNF17 GATA2 RENBP GPLD1 FAT2 GOLGB1 CD101 NLRC5 ZNF234 SCRIB FBXO38 CNNM2 AKIRIN2 NLRP10 TJP1 XDH POLQ CTPS2 PALM2AKAP2 BTBD8 WDR87 PXDNL CIPC HECW2 SOX9 IRX3 MYO5A VPS54 WASHC5 TRPC4 FOXJ2 CDH20 SORCS3 PCDHA3 AGMO USP48 CUL2 SBNO2 EFCAB5 ZNF420 MT-CO1 MSH6 SCARF1 AKNA BTBD6 TBC1D31 KIAA1210 SLC44A5 ABCA1 RRM2 FOXO6 DHX57 SCTR OR11G2 FAM186A SYNE1 BUB1B OR2T8 P4HA2 TTLL4 PTCHD1 CYP2A7 MTMR11 WDR59 IRS2 HDLBP CEP192 TRIOBP IRS4 CDH1 ERI1 CCKAR STK11 ZKSCAN2 DUSP11 CEACAM7 CLPSL1 STRBP ZNF804A POU4F3 GAD2 SLC11A1 FBRS COPB1 CKS1B IMPDH1 ATG14 CSMD3 DLX3 CNOT12 ZNF710 JMJD1C PHF10 ALKBH2 TCF25 UBAP2 TAF5L MARCHF7 TRAM1 PRKAR2B LOXL2 HERC2 CACNA1C CCDC18 GOLGA6B IDI1 AHNAK YEATS4 B4GALT7 PNPLA7 ZNF665 OR1J4 ACTL8 MAN1A1 DRD5 DPYSL5 H3C4 KDM5B ACSF2 RUFY4 KRT82 NRBP1 GABRB3 RASL11B ZSCAN20 TRIM73 CYB5R3 PGPEP1 TOP2A CENPL C1orf87 POPDC1 NBPF1 KCNQ3 WEE2 TCP11L1 ADAMTSL1 NKIRAS1 GBA2 SSH1 CEP70 ADAM7 NOTCH4 AKAP12 XG MYBPHL ROS1 UTP20 RPAP1 TNK2 OTOGL PRRT2 CREB3L3 ZNF763 FMO2 ADK SLC8B1 NLRC4 MT-ND4 ADGRB2 IPO5 WNK1 DISP3 KCNK10 MSH3 RESF1 DYNC1H1 GRIA1 STOM MSTN EME1 RGSL1 FCHSD2 ZNF441 TLX1 MASP2 INHA GPC1 SEC24D ASAP1 MYPOP SEPHS2 KATNBL1 FTSJ3 IGF2BP2 CEP97 TALDO1 CPT1A ZNF285 IL1RAP CACNA1G OR4A15 DRC4 CCDC8 EPC1 RORB MYOF OAS1 MTMR8 CHRNA4 TRPM8 DNAH9 GOLIM4 METTL2A RHPN2 AHR PARN PPP2R2C GPR78 MEIS1 FUT2 LRBA IL5RA COG6 PDE7A SPHK1 RSPH14 MACF1 SREBF1 VWF RELN DAGLB OXA1L EMSY CYP2A6 TMPRSS9 DDX53 OVOL1 KRT35 ZNF335 CTNNB1 MBLAC1 FLAD1 ATM VPS4B CTTNBP2NL F3 MIGA2 ASXL3 ZNF280D ENDOD1 PLEKHS1 ZNF423 ZFP36L1 HARS1 GLUD2 PCDHGB3 ANKS6 FZD3 PSMC3IP FLRT1 KANK2 IFT122 ATP6V1C1 ZNF521 ZNF638 CDK16 PHLDB3 OC90 ULK2 SF3A1 LRGUK MARK1 FGFR4 TCAIM SNRK PPP1R17 GCM2 NPIPB15 TRPC5 MAPKBP1 LRRD1 FGD4 ADAM8 EPHB1 ITSN2 ARID4B TFAP4 ZBTB2 SEMA5B SPAG17 KDR SDK2 ENOX2 SEC16A DNAJC21 TRMT1 GABRA2 EPRS1 OR52E2 ZNF821 TET1 SLC43A1 ITGAD SERPINI2 KLHL18 EGFL7 NUP214 TMEM8B MECP2 FAM204A FUT3 BMS1 AKAIN1 ZNF625 ZYG11B SETDB1 DNAJC5 FSIP2 PITPNM2 SPN PRG2 RAB1A SMARCE1 STIL FAM131A GET4 PODXL2 CALN1 USP3 LY75 SCRN3 COL1A2 ZGRF1 PEX11G GRID2 ZNF219 BTAF1 KRT40 CFAP46 MUC12 YME1L1 NSUN2 KIF6 MYH7 SOX14 APOL5 NIN SPECC1L DLC1 OR51I2 NEU2 SPATA6 H3C12 ZNF43 MIB2 PSMD13 METTL13 CYP4F12 MAP2 PPIB ZBTB7A BHMT GTF3C2 ZNF548 PRAMEF2 JADE3 NRROS TPH1 TGFBR2 OR10AC1 EIF3L CDH9 USP9X ABTB2 TENM2 LIMCH1 LTK TRIM51 SPAG6 TBCC ZNF57 TTYH3 ARMC8 ZNF479 CHEK2 FILIP1L CCDC88C DSPP ACO2 KANSL1 MBD6 CC2D1B USP8 FAM120C RBMX2 PLCH1 CCDC14 NR4A1 SIAH1 INPPL1 CLDND2 CHRNA6 CCKBR OSBPL6 WNT10B AGAP2 MTF2 SEPTIN12 VPS35L MUCL3 JADE1 KIAA1549 PDZD8 ALS2 KDM3A TFDP1 SLC49A3 FSBP CLDN16 KIAA0753 NEK8 RETNLB RYR1 B4GALT3 CDH18 EHHADH ZNF341 RREB1 MBLAC2 ATAD2 DAAM1 EIF2AK4 HAS1 GPSM3 DNPEP DSCAM DUSP21 ZCCHC8 PARP4 HSP90AA1 RSF1 CORO7-PAM16 CCDC28B SCG2 KRT6A ZPLD1 EPB42 LTBP4 OR1G1 IFI16 ZNF598 NOX4 POLG2 SF3B3 RBM26 PDE4B ABI3BP MID2 KCNE3 PPFIA4 CXXC1 PYGB MYOCD SERPINB13 AHCTF1 SPEG ZNF175 ZHX2 TSPYL6 ZNF544 MARVELD3 MT-ND5 IGFL2 TBC1D20 HEATR4 TERB2 CABP2 ZNFX1 AASDHPPT MYH15 AP2B1 SLC38A1 SYNDIG1 ATP6V0A4 ZNF433 B4GALT2 ARHGEF25 KLHL15 DOCK5 CSRNP1 KLHL1 KMT2D HCCS EHMT2 PGAP6 USP46 GFM1 HEXIM1 CLCN5 SIAH3 CORO7 SHBG ASIC2 FADD CKMT2 ZNF182 WHR1 PDGFC IFFO2 DLL4 SLC7A9 UBE2M TCTN1 ANKRD55 SGSM2 ASB12 PER3 PRPF40A GLRA1 SETMAR SHANK1 E2F6 PNO1 PDIA5 KCNMB2 OR6J1 DYNC2H1 CHRD PTEN STRN3 PLA2G4F ZFC3H1 CNDP1 NAALAD2 STPG3 MED12 NRK MTMR7 SPRR2A GRK1 WNK4 OR2G3 HK3 CAMK1G CREBBP LRP2 SMC1B LRRC34 SERPINA1 TXNDC11 CASKIN2 EPB41L2 HTT ZMYND12 STAT3 UBE2S NALCN TPGS1 ZNF585B BSX MYL6 TMUB1 HNRNPF LGALS9B PSMA8 ZNF333 SENP1 ATP8B3 NFIL3 MAD2L1 MST1 EDEM2 NSUN7 MARK2 ARHGAP19 MYBPC1 CD1A ZNF436 EXOC1 BCKDHA ADAM33 FRG1 SASS6 GREM2 P2RY4 DOCK10 CUBN C1orf226 FSD2 CTC1 TTC29 KIF24 CCNB3 BSCL2 SHC2 SPRTN FER1L6 SPSB4 CANX IGFN1 RBM28 CLTC SALL1 ASB10 C16orf96 COL9A3 SPOCK2 PCDHGB1 OMD ZNF678 MARK3 NDUFS1 FAT3 TMEM63B DNAH11 LRRTM2 LSR ARFGEF2 CATSPERT PLXNB3 AOC3 OTUD5 OR2V2 C4orf50 UGT1A10 H2BC12 ALMS1 SEH1L SYDE2 SH2D4B MKI67 SPACA7 ARMCX4 HERC4 ADAMTS16 LILRB5 PKD2 GNG2 SBF2 KDM7A AFF1 NOL11 DPY19L1 ZNF222 TMEM178A CXCL13 NEB ABCD4 FA2H RRP1B LRRC37B C1orf54 MAGEC2 TACR3 INF2 RNF207 HUWE1 YLPM1 TRPS1 GLYR1 HPX GRK5 ZNF768 NRSN2 RAD54L2 MACO1 GPC5 ASAP3 GPR12 AASDH RPL28 SSX7 ATP6V1E1 LRRC36 MROH2A NAALADL1 PPFIA1 MUC4 MAML3 TMEM70 OR5T3 PRM2 CRISP2 FDFT1 SPOCD1 ENO1 TRMT44 ZFAT PGLYRP3 PLXNB2 ZNF695 FGFR1 TYK2 ACVRL1 MYH2 FBXO10 TTC28 CNOT1 ATP1B4 PRRG2 FAAP100 AMDHD2 MYH1 CCDC175 TEP1 ARHGEF16 PCDHB3 JAKMIP1 PTAR1 ANLN ZNF10 GNAQ FREM1 LDHD ZNF717 BRINP2 MAP4K5 CPT1B ACTL7B MTERF2 TNPO1 MAN2A1 HMGXB4 CDH10 KRTAP4-3 XCL2 ACAD9 CEP290 SULT1C3 MYO16 TRIM22 MCF2L2 PLA2R1 RYR3 MT-CO2 TET2 FAIM2 COG7 PPP6R1 TDRD5 CYP2C8 TFAP2A CENPT INO80 COL6A1 FBXL17 ZNF260 ITPRID1 PARD3 ZNF214 POFUT2 CIMAP3 PDZD4 CELSR1 ZNF844 FARP1 JAK2 SCAND3 BEST3 SVEP1 FAT1 DCLK1 ZNF679 RRP7A TTBK1 TXLNA ASB17 SEZ6 CSMD2 SUGP1 CASZ1 TARS1 ZNF626 AKAP14 ALDH4A1 ADARB2 COX6A2 HGD LRRC24 UBR4 REP15 KCNN2 TTC23 PCDHGA7 IFT81 REXO4 STAC2 CFAP43 GBP6 SPTBN2 ABCA10 P2RY13 ATP10B PDZD11 TCERG1 KCNG3 SUPT6H PAEP ZNF16 GATAD2A PVRIG COL6A3 TACC1 RTL1 TMEM170B PIK3C2G METTL25B LRP5 RSPH10B ASIC4 PHLPP2 OR52E8 CEP350 RHBDF2 DDB1 WWC3 TAF1B ZGPAT CLRN2 EEIG2 PRRC2B FABP12 ETFRF1 FKTN INTS12 TNFRSF9 CHD1 DSCAML1 ACOT2 PHKB H2AZ1 DDIAS BRSK2 ZNF543 PAK2 CACNA2D1 CRB2 CORO1B ADGRL3 PTPRD HSD17B14 ZNF391 SLC25A30 TTBK2 VGF PSG5 GBA1 UGT1A3 ETV5 ATP10A ESR1 KIF2C TRIM49B PALB2 MYO3A TBX5 HSD17B7 LZTS2
Column: CAM4-6-207-s010.xls-m_uniq-Table_S3_Somatic_mutations_with_the_phylogenic_relationship_immunogenicity_and_altered_pathways
Caption: Table S3. Somatic mutations with the phylogenic relationship, immunogenicity, and altered pathways  Click here for additional data file

Paper: PMC5269563
